Paper: PMC12606966
Gene lists read by software from the paper's tables and supplementary files (Rummagene). Names were converted to human gene symbols, whatever the organism studied; row order is not kept.

Column: aging-17-10-206323-s002.docx-0-molecule_X
Genes (108): A4GALT, ABCC3, ABCG2, ACOT7, ACSF2, AJAP1, ALDH1A2, AMOT, ANAPC15, ANGPTL2, ANKRD35, ANO1, ARHGEF40, ARL4C, ARSJ, BCL11A, C1R, C1S, CA14, CCDC178, CCNJL, CDCA7, CDH3, CDKN2D, CERK, CIB2, CLDN1, CLU, CPA6, CPNE7, CRISPLD2, CYRIA, DCHS2, DIPK1B, DKC1, DUSP15, EFNB3, EIF4E3, ELP3, ENHO, EPHA3, EYA4, FAM124A, FBXO17, FHL2, FOXF1, FYCO1, GALNT14, GNAO1, GSTM3, GSTP1, HES4, HM13, HOXB2, KCNIP1, KCTD14, KCTD9, KPNA3, KRT15, LAYN, LCN12, LPCAT2, LRSAM1, MEIS2, MKX, MON1A, MSMB, NBL1, NICOL1, NINL, NOP56, NPTN, NREP, NTN1, PAQR7, PAQR8, PCBP4, PDCL3, PDRG1, PITX1, PLA2G4A, PLAAT5, PLLP, POGLUT3, PPM1M, PRNP, PRRX2, PTGER2, PTGIS, PXDC1, QPRT, RARB, RHOBTB2, SEPTIN7, SLC14A1, SLC16A2, SLC25A10, ST6GALNAC4, TAMALIN, THSD4, TMEM237, TMEM43, TOR1AIP1, TSHZ3, TSLIG3C, TTC39B, UST, WWC3

Column: aging-17-10-206323-s002.docx-0-molecule_Y
Genes (124): ANKRD35, ANO1, ARL4C, C1R, C1S, CDC42EP3, CDC42EP5, CDH3, CIBAR1, CLU, CPA6, CRISPLD2, DPY19L1, DUOX1, EFNB3, EOGT, EPHA3, FBXO17, FEZ2, FN1, FOXF1, GATA3, GATD1, GNAI2, GNAO1, GPD1L, GSTP1, HACD4, HOXB2, HTRA1, IL33, KCNIP1, KCTD14, KCTD9, KRT15, LAYN, LCN12, LEPROTL1, LPCAT2, LRCH2, LUM, MAPK12, MEIS2, MFAP2, MFAP4, MKX, MON1A, NBL1, NINL, NPTN, NTN1, OGN, PAQR7, PAQR8, PDE4D, PDK4, PDLIM4, PDRG1, PHF19, PLA2G4A, PLB1, PLEKHO1, PLLP, POGLUT3, PPM1M, PPP3CB, PRNP, PRRX2, PTGER2, PTGIS, PXDC1, QPRT, RAB11FIP2, RARB, RARRES2, RASL11B, RGS10, RHOBTB2, RNF215, RPL39L, SEPTIN7, SH3GL1, SLC14A1, SLC16A2, SLC6A8, SMIM10, SORBS3, SOX2, SP8, SPON1, ST6GALNAC4, ST8SIA1, SYNGR1, TGFB3, THSD4, TLR2, TMEM106A, TMEM139, TMEM237, TMEM43, TNC, TNIP2, TNK2, TRPV4, TSHZ3, TTC39B, TWIST2, UNC5B, UST, VPS37C, VSNL1, WDFY2, WDR45, WDR86, WFDC2, WIPF3, WWC3, WWTR1, ZFP92, ZNF185, ZNF488, ZNF771, ZNF784, ZNF787
